Source: Rummagene, which extracts columns of genes from supplementary tables. Genes are given as human symbols even where the study used another organism, and not in the table's order.

Genes (8): FUZ, DAPK2, RCN1, DNAJA2, LAT2, HOOK2, IBSP, LASP1
Column: fonc-11-683915.nxml--ID
Caption: was conducted, composed of RCN1, LAT2, DAPK2, DNAJA2, FUZ, LASP1, IBSP and HOOK2 ( **Table 2**)  Prognostic characteristics of eight genes in the signatureRCN1LAT2DAPK2DNAJA2FUZLASP1IBSPHOOK2

Paper: PMC8716380
